Gene lists read by software from the paper's tables and supplementary files (Rummagene). Names were converted to human gene symbols, whatever the organism studied; row order is not kept.

Genes (25): PNKP TP73 RPA1 BLM APEX1 MPG HUS1 CDC25A SUMO1 NTHL1 XPA SMC1A BAX MDC1 CIB1 NBN RNF168 CHEK2 FANCA BRIP1 XRCC3 MLH1 RBBP8 BBC3 ATM
Column: 13014_2019_Article_1418.nxml--Gene
Caption: differentially expressed genes in comparison to 5 Gy irradiated parental FaDu cells, of which **4**  DNA damage signaling gene expression in 5 Gy-irradited radioresistant FaDu-RR cells and 5 Gy-irradiated radiosenstive 2A3 cells compared to 5 Gy-irradiated parental FaDu cellsAPEX1ATMBAXBBC3BLMBRIP1CDC25ACHEK2CIB1FANCAHUS1MDC1MLH1MPGNBNNTHL1PNKPRBBP8RNF168RPA1SMC1ASUMO1TP73XPAXRCC3

Paper: PMC6882348
